Paper: PMC10721157
Source: Rummagene, which extracts columns of genes from supplementary tables. Genes are given as human symbols even where the study used another organism, and not in the table's order.

Column: jci-133-171199-s229.xlsx-Figure_4E-Benign
Caption: Supporting data values
Genes (20): ARID1B, B2M, CBL, CCND3, CDK6, COL1A1, CUX1, EGFR, HIF1A, HLA-A, HNRNPA2B1, MLLT3, MSH6, MYC, PMS2, RAD51B, RBM10, RNF213, SMARCA4, ZFHX3

Column: jci-133-171199-s229.xlsx-Figure_4E-Localized
Caption: Supporting data values
Genes (20): AR, ATR, CNTRL, CREB3L1, FAT1, FAT4, FLT3, HLA-A, HMGA2, IL7R, IRS4, KDM6A, MUTYH, NCOR2, NUP214, PTPRB, ROS1, SETD2, SPEN, USP6

Column: jci-133-171199-s229.xlsx-Figure_4E-Metastasis
Caption: Supporting data values
Genes (20): AFF3, APOBEC3B, B2M, BCL11B, CLTCL1, FAT1, FAT4, FOXA1, MSH6, NIN, NRG1, NUMA1, RAD51B, RECQL4, RET, ROS1, TCF7L2, TET1, USP6, ZFHX3
